Paper: PMC7877185
Gene lists read by software from the paper's tables and supplementary files (Rummagene). Names were converted to human gene symbols, whatever the organism studied; row order is not kept.

Column: cbm-18-001.nxml--mRNA
Caption: **Table 3**  Overview of mRNAs as competing endogenous RNAs in lung cancerAEG-1PCNXZEB1HMGA2FOXO1
Genes (8): TMEM14A, SLC2A1, BCL2, E2F2, ENO1, ADAM9, FOXM1, STK11

Column: cbm-18-001.nxml--CeRNA
Caption: **Table 3**  Overview of mRNAs as competing endogenous RNAs in lung cancerAEG-1PCNXZEB1HMGA2FOXO1
Genes (5): HMGA2, MTDH, ZEB1, FOXO1, PCNX1
